Paper: PMC7302372
Source: Rummagene, which extracts columns of genes from supplementary tables. Genes are given as human symbols even where the study used another organism, and not in the table's order.

Column: 12864_2020_6816_MOESM2_ESM.xlsx-All_DEGs-KO_name
Caption: Based on the GO enrichment analysis, 38,579 unigenes were categorized into 6**2**  Additional file 2 Appendix file 2: Table S1: top 10 GO terms, top 10 KEGG pathways and all DEGs in this study
Genes (246): AANAT ABI2 ACP5 ACTA2 ACTC1 ADCY2 ADGRB1 ADRA2C AGXT AKR1D1 ANGPT1 ANGPT2 ANPEP APOB AQP1 AQP4 ARF1 ATP1B1 ATP2A1 AVP B4GALNT3 BAIAP3 BAX BNIP3 C3 C4A CA2 CA4 CACNA1E CACNA2D1 CACNB4 CACNG1 CACNG4 CAMK1 CAMK2B CAMK4 CCK CCKAR CCL3 CCNG1 CD200 CES2 CFL1 CH25H CHST2 CLEC4E CLU CNDP1 CNGA2 CNGB1 CNR1 CRYAB CUBN CXXC4 CYP24A1 CYP27B1 CYP2U1 CYP51A1 DCN DDC DES DGAT2 DLX5 DMBT1 DNMBP EDN3 EEF1A1 EEF2 EGR3 ELOVL5 ENPP2 ENPP7 EPHX1 EXTL2 F9 FABP2 FBXO6 FGA FGB FGFR2 FGG FN1 FOSL2 FTH1 G6PC1 GABRD GAL GALR1 GALR2 GCK GFAP GHRH GLRA2 GNG2 GNGT1 GNMT GNRH1 GPC3 GPR37 GRIA1 GRIN2A GRIN2C GRM1 GRM5 GUCA1A GYPC HERC3 HOMER1 HRH3 HS3ST1 HS6ST3 HSPB1 HSPG2 HTR4 HYKK IGH IL22RA2 ITGA2 ITGA6 KCNE1 KCNJ3 KCNJ5 KCNQ1 KMT5A LAMB1 LEMD3 LIPA LPL LRAT LRP2 LTC4S LYZ MAP9 MASP1 MECOM MEIS1 MGAT5B MPO MPV17L MT-CO1 MT-CO2 MT-CO3 MT-ND1 MT-ND2 MT-ND4 MTHFD1 MUC2 MUTYH MX1 MYC MYL11 MYLK NAGS NCALD NCAM1 NECTIN4 NEIL3 NEUROD1 NOS1 NPBWR2 NPPC NPY NPY2R NTS NTSR1 OPRD1 OPRL1 PAK6 PAX6 PDE2A PDE6A PDE6G PDE7A PHLPP1 PHYH PIGR PITX2 PKN1 PMCH PON1 PPIF PRDX1 PRDX6 PRKCD PRKD1 PRLR PRODH PROM1 PRPH PSD PTPRN RAB27B RAB3B RAB7A RASD1 RASGRF2 RASGRP1 RB1 RCVRN RDH5 RETSAT RGS9 RIN1 ROBO1 ROBO2 ROBO3 RPE65 RPRM SARDH SCLY SEMA3F SGK1 SHANK2 SIX1 SLC6A1 SLC6A3 SMC1A SNAP25 SNCA SPINT1 SST SSTR1 SSTR5 STAT1 STK36 SV2A SYT1 TAC1 TACR3 TAS1R1 TF TGFB3 TH TLR9 TMPRSS2 TNNC2 TPO TRH TRHR TRPM2 TTN TUBB UBC USP1 VIM ZIC2

Column: 12864_2020_6816_MOESM4_ESM.docx-0-Gene_name
Caption: to beta-actin. The genes and primers used for qRT-PCR were shown in Additional file **4**  Additional file 4 Appendix file 4: Table S3: The genes and primers used for real-time RT-PCR validation
Genes (9): CA14 CACNG1 G6PC1 GRM1 KCNJ5 NEUROD1 RLBP1 SGK1 SLC6A3

Column: 12864_2020_Article_6816.nxml--Category
Caption: According to a pathway hierarchy (Additional file 3: Table S**2**)  Differentially expressed genes in response to salinity and cold stressSignal transductionAHNAKCBLN1CARTPTEPHA4GRIN2AGRIA1GRM5GABRDGALGALR1/R2GLDNGNG2GNGT1HTR4LRRTM4MCH2NCS1NPBWR2NPYNSG1NTSR1OPRL1PENKBPNOCRIMSSIPA1L1SV2SLC18A1_2SLC1ASLC6A1SNAP25STATSYNPRSYT1/10TAARTAC1TENM1Sensory systemANO7AVPR1BCLDNCNGA2/CNGB1CRYABEYA4GABRBGNAT1_2GPRC5CGUCA1LRATLXNNCKX1PDE1PDE6A/6BRCVRNRGRRHORLBP1RP1L1RPE65STRCTAS1R1TBR1TECTATMC2TRPC3VAX1Stress responseAMD1AQP9ATP1BCYP51GHRHHPHSP70METEMETKMTHFDNTSPRLRSLC6A5SSTR1TACR3RGS9PRDX1/6ATP1A/1BCACNB4/CACNG4CADPS2CORINGRIK1KCNA10KCNE1KCNIP1KCNJ3KCNQ1SCN4AB
Genes (74): AHNAK AMD1 ANO7 AQP9 ATP1B1 AVPR1B CADPS2 CARTPT CBLN1 CORIN CRYAB CYP51A1 EPHA4 EYA4 GABRD GAL GHRH GLDN GNG2 GNGT1 GPRC5C GRIA1 GRIK1 GRIN2A GRM5 GUCA1A HP HSPA1A HTR4 KCNA10 KCNE1 KCNIP1 KCNJ3 KCNQ1 LRAT LRRTM4 LXN MTHFD1 NCS1 NPBWR2 NPY NSG1 NTS NTSR1 OPRL1 PDYN PNOC PRLR RCVRN RGR RGS9 RHO RLBP1 RP1L1 RPE65 SIPA1L1 SLC24A1 SLC6A1 SLC6A5 SNAP25 SOAT1 SSTR1 STRC SV2A SYNPR TAC1 TACR3 TAS1R1 TBR1 TECTA TENM1 TMC2 TRPC3 VAX1

Column: 12864_2020_6816_MOESM3_ESM.xlsm-pathway_for_VB-Unnamed_5
Caption: According to a pathway hierarchy (Additional file **3**)  Additional file 3 Appendix file 3: Table S2: pathway hierarchy
Genes (2454): A2M AAAS AANAT AASS ABAT ABCA1 ABCA12 ABCA2 ABCA3 ABCA4 ABCA5 ABCB1 ABCB10 ABCB11 ABCB6 ABCB7 ABCB8 ABCC1 ABCC10 ABCC12 ABCC2 ABCC3 ABCC4 ABCC5 ABCG2 ABCG4 ABCG5 ABCG8 ABHD6 ABI2 ABL1 ABL2 ABLIM1 ABO ACAA1 ACAA2 ACACA ACACB ACAD8 ACADL ACADSB ACADVL ACE ACHE ACLY ACMSD ACOD1 ACOT7 ACOX1 ACP2 ACP5 ACSF3 ACTA2 ACTC1 ACVR2A ACVR2B ACY1 ADAM10 ADCY1 ADCY10 ADCY2 ADCY3 ADCY5 ADCY6 ADCY7 ADCY8 ADCY9 ADGRB1 ADM ADO ADORA1 ADORA2B ADORA3 ADPGK ADPRM ADRA1A ADRA1B ADRA2A ADRA2B ADRA2C ADRB1 ADRB2 AFF1 AFMID AGAP2 AGFG1 AGK AGL AGPAT5 AGRN AGRP AGT AGTR1 AGTR2 AGXT AGXT2 AK3 AK9 AKR1D1 AKR7A2 AKT1 ALCAM ALDH5A1 ALDH7A1 ALDH9A1 ALG1 ALG10 ALG11 ALG12 ALG13 ALG14 ALG2 ALG3 ALG5 ALG6 ALG8 ALG9 ALK ALOX15B ALOX5 ALS2 AMH AMOT AMPH ANAPC11 ANAPC13 ANAPC5 ANGPT1 ANGPT2 ANPEP AP1B1 AP1G1 AP1S3 AP2B1 AP2M1 AP2S1 AP3D1 AP4B1 AP4E1 AP4M1 AP4S1 APAF1 APC APC2 APEX1 APEX2 APLNR APOA1 APOA4 APOB APOE APP AQP1 AQP3 AQP4 AQP7 AQP8 AQP9 AQR ARAP1 ARAP2 ARAP3 ARF1 ARF6 ARFGAP1 ARHGAP10 ARHGAP35 ARHGAP5 ARHGEF1 ARHGEF11 ARHGEF26 ARNT ARNT2 ARPC2 ARPC3 ARPC4 ARPC5 ARSA ARSB ARSG ASAH1 ASAH2 ASGR1 ASH1L ASMT ASPNAT ATF6 ATG101 ATG12 ATG13 ATG16L1 ATG3 ATG5 ATG7 ATP12A ATP1B1 ATP2A1 ATP2A2 ATP4A ATR ATRIP AUH AURKA AVP AVPR1A AVPR2 AXIN1 AXIN2 AZI2 B2M B3GALT1 B3GALT2 B3GALT4 B3GALT5 B3GALT6 B3GAT1 B3GAT2 B3GAT3 B3GLCT B3GNT3 B3GNT4 B3GNT5 B3GNT7 B4GALNT3 B4GALNT4 B4GALT1 B4GALT2 B4GALT3 B4GALT4 B4GALT5 B4GALT6 B4GALT7 BACE1 BACE2 BAD BAG1 BAG4 BAIAP3 BAMBI BAX BCAS2 BCL10 BCL2 BCL3 BCL6 BDKRB2 BDNF BET1 BHMT BID BIRC5 BLNK BLVRB BMF BMP5 BMP6 BMP7 BMP8B BMPR2 BMS1 BNIP1 BNIP3 BPGM BRAF BRAP BRCA1 BRD2 BTC BTD BTK BUB1 BUB3 C1GALT1 C1QA C1QB C1QBP C1QC C1R C1S C2 C3 C4A C4BPA C5 C6 C7 C8A C8B C8G C9 CA2 CA4 CACNA1A CACNA1B CACNA1C CACNA1D CACNA1E CACNA1F CACNA1G CACNA1H CACNA1I CACNA1S CACNA2D1 CACNA2D2 CACNA2D3 CACNA2D4 CACNB1 CACNB2 CACNB3 CACNB4 CACNG1 CACNG2 CACNG3 CACNG4 CACNG5 CACNG6 CACNG7 CACNG8 CAD CALCA CALCR CALCRL CALD1 CALHM1 CALR CAMK1 CAMK2B CAMK4 CAMKK2 CAMKMT CANT1 CANX CAPN1 CAPN2 CAPZB CARD11 CARD9 CARNMT1 CASK CASP1 CASP10 CASP3 CASP6 CASP7 CASP8 CASP9 CAV1 CAV2 CAV3 CBL CBR1 CCDC12 CCK CCKAR CCL11 CCL20 CCL25 CCL3 CCL4 CCL5 CCL7 CCL8 CCN2 CCNA2 CCNB1 CCND1 CCND2 CCND3 CCNE1 CCNG1 CCNG2 CCNH CCNT1 CCR4 CCR5 CCR6 CCR7 CCR9 CCS CD14 CD2 CD200 CD209 CD247 CD2AP CD34 CD38 CD3D CD4 CD44 CD47 CD59 CD6 CD68 CD80 CD8A CD8B CDC20 CDC25B CDC37 CDC42 CDC45 CDC6 CDC7 CDCA5 CDH1 CDH4 CDH5 CDIPT CDK2 CDK4 CDK5 CDK5R1 CDK6 CDK7 CDK9 CDO1 CEBPA CEBPB CEBPG CEL CEPT1 CER1 CES1 CES2 CETN2 CFB CFD CFI CFL1 CFP CFTR CGAS CGN CH25H CHAD CHAT CHEK2 CHERP CHMP2A CHMP2B CHMP7 CHPF CHPF2 CHRD CHRM2 CHRM3 CHRM4 CHRM5 CHRNA1 CHRNA10 CHRNA2 CHRNA3 CHRNA4 CHRNA5 CHRNA7 CHRNA9 CHRNB1 CHRNB2 CHRNB3 CHRNB4 CHRND CHRNE CHRNG CHST1 CHST10 CHST11 CHST12 CHST14 CHST15 CHST2 CHST3 CHST6 CHST7 CHST8 CHSY1 CIITA CISH CKS1B CLCA1 CLCA4 CLCN2 CLCNKB CLEC4E CLN5 CLNS1A CLTC CLU CMA1 CMPK2 CNDP1 CNDP2 CNGA1 CNGA2 CNGA3 CNGB1 CNGB3 CNOT10 CNR1 CNR2 CNTFR CNTN1 CNTN2 CNTNAP1 CNTNAP2 COASY COLEC11 COLEC12 COMT COQ2 COQ3 COQ5 COQ6 COQ7 CORO1A COX10 COX11 COX15 COX17 COX5A COX5B COX6A1 COX6B1 COX6C COX7A1 COX7B COX7C COX8A COXFA4 CP CPA1 CPA2 CPB1 CPB2 CPE CPS1 CPT1A CPT2 CRB3 CREB1 CREB3 CREM CRH CRHR1 CRHR2 CROT CRYAA CRYAB CRYL1 CSAD CSF3R CSK CSNK1D CSNK1E CSNK2B CST3 CSTF1 CTH CTNNB1 CTNNBL1 CTNND1 CTNS CTRL CTSA CTSB CTSC CTSD CTSF CTSG CTSH CTSK CTSL CTSO CTSS CTSZ CUBN CUL2 CUL3 CUL5 CXCL12 CXCL13 CXCL9 CXCR4 CXXC4 CYBRD1 CYCS CYP11B1 CYP1A1 CYP1B1 CYP24A1 CYP27B1 CYP2C18 CYP2R1 CYP2U1 CYP39A1 CYP3A4 CYP46A1 CYP51A1 CYP7A1 CYP8B1 CYSLTR1 CYSLTR2 DAB2 DAG1 DAPK1 DAXX DBH DCC DCK DCN DCP1A DCP1B DCP2 DCT DCTN1 DCTN2 DCTN4 DCTN5 DCTN6 DCTPP1 DCXR DDB1 DDB2 DDC DDO DEGS1 DERL1 DES DET1 DGAT1 DGAT2 DHCR24 DHCR7 DHDH DHRS3 DHRS4 DHRS9 DHX16 DIAPH1 DIAPH2 DIO1 DIO2 DIO3 DIS3L DLG1 DLX5 DMBT1 DMC1 DMD DMGDH DNA2 DNAI1 DNAI2 DNAJA1 DNAJA2 DNAJA3 DNAJB1 DNAJB11 DNAJB12 DNAJB2 DNAJC1 DNAJC10 DNAJC3 DNAJC5 DNAJC6 DNAL1 DNAL4 DNASE2 DNM1 DNM1L DNMBP DNMT3A DNMT3B DOCK1 DOCK2 DOCK4 DOK1 DPAGT1 DPM1 DPM3 DPP4 DPYD DRD1 DRD2 DRD3 DRD4 DRD5 DSC2 DSE DSG2 DSP DUOXA2 DVL1 E2F1 E2F2 E2F3 EBP ECH1 ECHDC1 ECHS1 ECI1 ECI2 ECSIT EDA EDAR EDC3 EDC4 EDEM1 EDEM2 EDEM3 EDN1 EDN2 EDN3 EDNRA EDNRB EEA1 EEF1A1 EEF1D EEF1G EEF2 EEF2K EFTUD2 EGF EGR1 EGR2 EGR3 EHD1 EHD2 EHD3 EHD4 EHHADH EI24 EIF2AK1 EIF2AK2 EIF2AK3 EIF2AK4 EIF2B1 EIF2B2 EIF2B3 EIF2B4 EIF2B5 EIF2S1 EIF2S2 EIF2S3 EIF3A EIF3B EIF3C EIF3D EIF3F EIF3G EIF3H EIF3I EIF3J EIF4B EIF4E EIF4EBP1 EIF4EBP2 EIF4EBP3 EIF4G1 EIF5 EIF5B EIF6 ELK1 ELMO3 ELOB ELOC ELOVL1 ELOVL2 ELOVL4 ELOVL5 ELOVL6 ELOVL7 EMD EML4 ENDOG ENPEP ENPP2 ENPP4 ENPP6 ENPP7 ENTPD2 EOGT EPHX1 EPHX2 EPOR EPRS1 EPS15 ERC1 ERCC1 ERG ERN1 ERO1A ERO1B ESAM ETHE1 ETV1 ETV4 ETV5 EWSR1 EXO1 EXT1 EXT2 EXTL2 EXTL3 EYA1 EZH2 EZR F10 F13A1 F13B F2 F5 F7 F8 F9 FAAH FAAP100 FAAP24 FABP2 FABP3 FABP6 FABP7 FADD FADS2 FAHD1 FANCA FANCB FANCD2 FANCF FANCG FANCI FANCM FASN FAT4 FBXL3 FBXO4 FBXO6 FBXW8 FCER1G FCSK FDFT1 FDPS FGA FGB FGD1 FGF1 FGF2 FGFR1 FGFR2 FGFR3 FGFR4 FGG FHIT FHL2 FJX1 FLAD1 FLI1 FLNA FMN2 FN1 FNTA FNTB FOLR1 FOS FOSB FOSL1 FOSL2 FOXO1 FOXO3 FOXO4 FPGS FPGT FRAT2 FRMD1 FRMD6 FRS2 FSHR FST FTCD FTH1 FUCA1 FUT7 FUT8 FUT9 FXN FYN FZD3 FZD6 G6PC1 GAA GAB1 GAB2 GABRD GABRP GADD45A GAL GAL3ST1 GALC GALNS GALR1 GALR2 GAMT GANAB GANC GAPDHS GART GAS1 GATA4 GATM GBA2 GBF1 GBGT1 GCG GCGR GCK GCLC GCLM GCNT3 GCNT4 GEMIN4 GEMIN5 GEMIN8 GFAP GGCT GGCX GGH GGPS1 GHR GHRH GHRHR GHSR GIP GIT1 GIT2 GJD2 GLA GLCE GLI1 GLI2 GLI3 GLP2R GLRA1 GLRA2 GLRA3 GLRB GLYCTK GM2A GNA11 GNA12 GNA13 GNA14 GNAL GNAQ GNAS GNAZ GNB1 GNB3 GNB4 GNB5 GNE GNG10 GNG12 GNG13 GNG2 GNG3 GNG4 GNG5 GNG7 GNGT1 GNMT GNPAT GNPTAB GNRH1 GNRHR GNS GOT1 GOT2 GP1BA GP1BB GP5 GP9 GPAA1 GPC1 GPC3 GPC4 GPCPD1 GPD1 GPER1 GPHN GPR119 GPR35 GPR37 GPS2 GPX4 GRB2 GRHPR GRIA1 GRIA2 GRIA3 GRIA4 GRID1 GRID2 GRIK1 GRIK2 GRIK3 GRIK4 GRIK5 GRIN1 GRIN2A GRIN2B GRIN2C GRIN2D GRIN3A GRIN3B GRM1 GRM4 GRM5 GRP GRPR GSK3B GSN GSTK1 GTPBP4 GUCA1A GUCY2C GUCY2F GYPC GYS1 GZMA GZMB H2BC21 H6PD HAAO HACL1 HADH HADHA HADHB HAND1 HBEGF HBS1L HCK HCN2 HCN4 HCRT HCRTR2 HDAC10 HDAC11 HDAC3 HDAC6 HDAC7 HDAC8 HDAC9 HEPH HERC1 HERC2 HERC3 HERC4 HES1 HES5 HESX1 HGF HGSNAT HHEX HHIP HIBCH HIF1A HIP1 HLCS HLF HMGB1 HMGCR HNMT HNRNPC HNRNPK HNRNPM HNRNPU HOGA1 HOMER1 HOXD10 HPGD HPN HPSE HPSE2 HRAS HRH1 HRH2 HRH3 HS2ST1 HS3ST1 HS3ST5 HS6ST1 HS6ST2 HS6ST3 HSBP1 HSD11B1 HSD11B2 HSD17B10 HSD17B2 HSD17B3 HSD17B4 HSD17B6 HSD17B7 HSD17B8 HSD3B7 HSF1 HSPA4 HSPB1 HSPB2 HSPBP1 HSPG2 HTR2A HTR4 HTR6 HTR7 HTT HYKK HYOU1 IAPP ID1 ID2 ID3 IDO1 IDS IDUA IFNAR1 IFNAR2 IFNGR2 IFNLR1 IGF1 IGF1R IGF2 IGF2BP1 IGF2R IGFBP3 IGH IHH IL10RA IL10RB IL11 IL11RA IL12B IL12RB1 IL12RB2 IL13RA1 IL13RA2 IL15 IL17RA IL1B IL1R1 IL1R2 IL1RAP IL20RA IL21R IL22RA2 IL23R IL2RB IL2RG IL4I1 IL4R IL5RA IL6R IL7R ILK IMP3 IMP4 INPP1 INPP4A INS INSR INVS IPPK IQGAP1 IRAK1 IRAK2 IRAK3 IRAK4 IRF1 IRF3 IRF5 IRF8 IRS1 IRS2 ISL1 IST1 ISY1 ITGA1 ITGA10 ITGA11 ITGA2 ITGA2B ITGA3 ITGA4 ITGA5 ITGA6 ITGA7 ITGA8 ITGA9 ITGAE ITGAL ITGAM ITGAV ITGAX ITGB1 ITGB2 ITGB3 ITGB4 ITGB5 ITGB6 ITGB8 ITK ITPA ITPK1 ITPR1 ITPR2 ITPR3 IVNS1ABP JAK1 JAK2 JAM2 JAM3 JMJD1C JUN JUNB JUND JUP KCND2 KCNE1 KCNE2 KCNE3 KCNJ1 KCNJ10 KCNJ11 KCNJ12 KCNJ13 KCNJ15 KCNJ16 KCNJ2 KCNJ3 KCNJ4 KCNJ5 KCNJ6 KCNJ8 KCNJ9 KCNK10 KCNK2 KCNK3 KCNK5 KCNK9 KCNMA1 KCNMB2 KCNMB4 KCNN2 KCNN3 KCNQ1 KCNQ2 KCNQ3 KCNQ4 KCNQ5 KHK KIF23 KISS1R KITLG KL KLC1 KLF2 KLF3 KLF4 KLKB1 KMO KMT2A KMT2C KMT2E KMT5A KNG1 KPNA1 KPNA2 KPNB1 KRIT1 KSR1 KSR2 L1CAM L3HYPDH LAMA4 LAMB1 LAMB2 LAMB3 LAMB4 LAMC1 LAMC2 LAMC3 LAMP3 LAMTOR5 LAP3 LCAT LCK LCP2 LCT LDB1 LDLR LEF1 LEMD3 LEP LEPR LGALS1 LGMN LHB LHCGR LHPP LIF LIFR LIG1 LIG3 LIMK1 LIPA LIPT1 LITAF LIX1L LLGL1 LMBRD1 LMNA LMO2 LNPEP LPGAT1 LPL LPO LPP LRAT LRP2 LRRK2 LSG1 LSM1 LSM2 LSM3 LSM4 LSM5 LSM6 LSM7 LSM8 LSP1 LTA4H LTB4R LTB4R2 LTBP1 LTC4S LUM LYL1 LYN LYPLA1 LYPLA2 LYZ M6PR MAD2L2 MAFA MAGI3 MAGOH MALT1 MAN2B2 MAP9 MAPK7 MAPK8 MAPKAPK2 MAPKAPK3 MASP1 MASP2 MATK MAX MBD4 MBL2 MBOAT7 MBTPS1 MBTPS2 MC1R MC2R MC4R MC5R MCAT MCHR1 MCHR2 MCL1 MCM2 MCM3 MCM6 MCOLN1 MDH1 MDH2 MDM2 MECOM MED1 MED12 MED13 MED16 MED17 MED24 MED27 MED30 MED4 MED8 MEF2A MEF2B MEF2C MEF2D MEIS1 MEP1A MEP1B MGAM MGAT1 MGAT2 MGAT3 MGAT4C MGAT5 MGAT5B MGLL MGRN1 MIF MINPP1 MIOX MITF MLF1 MLH1 MLH3 MLKL MLNR MLST8 MLX MLYCD MMACHC MME MMP1 MMP14 MMP16 MMP2 MMP3 MMP9 MMUT MNAT1 MOGS MOS MPG MPHOSPH10 MPO MPV17 MPV17L MPZ MRAS MRE11 MSH2 MSH3 MSH6 MSN MT-CO1 MT-CO2 MT-CO3 MT-ND1 MT-ND2 MT-ND3 MT-ND4 MT-ND4L MT-ND5 MT-ND6 MTHFD1 MTHFD1L MTHFD2 MTHFS MTMR14 MTNR1A MTNR1B MUC2 MUS81 MUTYH MX1 MYB MYBPC3 MYC MYD88 MYF5 MYL11 MYL2 MYL3 MYL4 MYL6 MYL7 MYL9 MYLK MYO10 NAE1 NAGA NAGLU NAGPA NAGS NAMPT NANP NAPEPLD NBL1 NCALD NCAM1 NCK1 NCSTN NDST1 NDST2 NDST4 NDUFA1 NDUFA10 NDUFA11 NDUFA12 NDUFA13 NDUFA2 NDUFA3 NDUFA5 NDUFA6 NDUFA7 NDUFA8 NDUFA9 NDUFAB1 NDUFB1 NDUFB10 NDUFB11 NDUFB2 NDUFB3 NDUFB4 NDUFB5 NDUFB6 NDUFB7 NDUFB8 NDUFB9 NDUFC1 NDUFC2 NDUFS1 NDUFS2 NDUFS3 NDUFS4 NDUFS5 NDUFS6 NDUFS7 NDUFS8 NDUFV1 NDUFV2 NDUFV3 NECTIN1 NECTIN2 NECTIN3 NECTIN4 NEDD4L NEIL3 NEO1 NEU1 NEUROD1 NEUROG1 NEUROG3 NF1 NF2 NFASC NFKB1 NFKB2 NFKBIA NFKBIE NFKBIZ NFYA NFYB NFYC NGF NGFR NIT2 NKX2-2 NKX6-1 NLK NLRX1 NMD3 NMNAT1 NMU NMUR1 NNMT NNT NOB1 NODAL NOG NOP56 NOP58 NOS1 NOS2 NPAS2 NPB NPBWR2 NPC1 NPC1L1 NPC2 NPFFR1 NPFFR2 NPPA NPPC NPY NPY1R NPY2R NQO1 NR1D1 NRAS NRCAM NRF1 NRG1 NRG2 NRG3 NRP1 NSD1 NSF NTF3 NTN1 NTN4 NTNG1 NTNG2 NTS NTSR1 NUDT16 NUDT19 NUDT2 NUDT5 NUDT7 NUDT9 NUMBL NUP133 NUP153 NUP188 NUP37 NUP43 NUP85 NUP88 NUS1 OCLN OGG1 OGT OPRD1 OPRK1 OPRL1 ORAI1 ORAI2 ORC1 ORC2 ORC3 ORC4 ORC5 ORC6 OS9 OTX1 OXCT1 OXTR P2RX1 P2RX2 P2RX3 P2RX4 P2RX5 P2RX7 P2RY1 P2RY10 P2RY11 P2RY12 P2RY13 P2RY14 P2RY2 P2RY4 P2RY6 P2RY8 PAICS PAIP1 PAK1 PAK2 PAK4 PAK5 PAK6 PAN2 PAN3 PAOX PAPSS1 PARD3 PARK7 PARN PAX5 PAX6 PAX8 PBX1 PBX3 PCF11 PCGF3 PCGF5 PCLO PCNA PCYT1A PCYT2 PDCD4 PDE2A PDE3A PDE4A PDE5A PDE6A PDE6B PDE6C PDE6D PDE6G PDE6H PDE7A PDGFA PDGFB PDGFRA PDGFRB PDHX PDK1 PDPK1 PDSS1 PDSS2 PDXP PECR PEMT PER1 PERP PEX1 PEX10 PEX11A PEX11B PEX13 PEX14 PEX19 PEX26 PEX3 PFKFB1 PFKFB2 PFKFB3 PFKFB4 PGAM5 PGAP1 PGF PGM2 PGM2L1 PGM3 PHAX PHF5A PHKG1 PHLPP1 PHOSPHO1 PHYH PHYKPL PI4KA PI4KB PIAS1 PIAS2 PIGB PIGF PIGG PIGK PIGL PIGM PIGN PIGO PIGR PIGS PIGT PIGU PIGV PIGW PIGY PIKFYVE PIM1 PIN1 PINK1 PIP5KL1 PIPOX PITX2 PKIA PKN1 PKP2 PLA1A PLA2G15 PLAAT3 PLAT PLAU PLCG1 PLCG2 PLEKHG5 PLG PLIN1 PLK1 PLK2 PLK4 PLN PLOD1 PLOD2 PLOD3 PLTP PMCH PMS2 PMVK PNMT PNN PNPLA4 POLA1 POLA2 POLB POLD1 POLD2 POLD3 POLD4 POLE POLE2 POLE3 POLE4 POLH POLK POLL POLM POLN POLR1F POMC POMGNT1 PON1 POP1 POP5 PPIA PPIE PPIF PPIL1 PPP1R1A PPP1R3A PPP2R3A PPP4C PPP5C PRCC PRCP PRDM4 PRDX1 PRDX5 PRDX6 PREP PREX1 PRF1 PRKCA PRKCB PRKCD PRKCE PRKCH PRKCI PRKCQ PRKCSH PRKCZ PRKD1 PRKDC PRKG1 PRKG2 PRKN PRL PRLR PRMT1 PROC PRODH PRODH2 PROM1 PROS1 PRPF31 PRPF38A PRPF38B PRPH PSD PSENEN PSMA1 PSMA2 PSMA3 PSMA4 PSMA5 PSMA6 PSMA7 PSMB1 PSMB2 PSMB3 PSMB4 PSMB5 PSMB6 PSMB7 PSME1 PSME2 PSME3 PSME4 PSMF1 PSTK PSTPIP1 PTCH1 PTDSS1 PTDSS2 PTEN PTGDS PTGER1 PTGER2 PTGER3 PTGER4 PTGES PTGES2 PTGES3 PTGFR PTGIR PTH1R PTH2R PTMA PTPN11 PTPRM PTPRN PTPRR PTTG1 PUF60 PXN QDPR RAB10 RAB11A RAB11B RAB13 RAB14 RAB1A RAB23 RAB27B RAB2A RAB3A RAB3B RAB3D RAB5A RAB5B RAB5C RAB7A RAB9B RABEP1 RAC1 RAC2 RAC3 RACK1 RAD50 RAD51 RAD52 RAD54B RAF1 RAG2 RALA RALB RALBP1 RALGDS RAMP1 RAMP2 RAMP3 RAN RANBP1 RANBP3 RANGAP1 RAP1A RAP1B RAPGEF5 RASA3 RASAL1 RASAL2 RASD1 RASGRF1 RASGRF2 RASGRP1 RASGRP2 RASGRP3 RASSF1 RASSF6 RB1 RB1CC1 RBL1 RBSN RCL1 RCVRN RDH10 RDH12 RDH16 RDH5 RDH8 RDX REL RELA RELB RELN REN RENBP RERE REST RET RETSAT REV1 RFC1 RFX5 RFXANK RGL2 RGS14 RGS2 RGS3 RGS9 RHEB RHOA RHOG RICTOR RIF1 RILP RIN1 RIOK1 RIOK2 RIPK2 RIPK3 RMI2 RNASEH2B RNASEH2C RNASEK RNASEL RND1 RNF5 RNGTT RNMT RNPS1 ROBO1 ROBO2 ROBO3 ROCK1 ROCK2 ROS1 RPA3 RPE65 RPP14 RPP25 RPP38 RPP40 RPRM RRBP1 RRM1 RRM2 RSAD2 RYR1 RYR2 RYR3 S100G SAG SAP18 SARDH SCARB1 SCLY SCN1A SCN1B SCN2A SCN4B SCN5A SCNN1A SCNN1G SCRIB SCTR SDC2 SDC3 SDR16C5 SEC13 SEC24B SEC61A1 SEC62 SELE SELENOI SELP SELPLG SEMA3B SEMA3F SEPSECS SETD7 SETDB1 SETMAR SF3B6 SFN SFRP1 SFRP2 SFRP4 SFRP5 SGCA SGCB SGCD SGCG SGK1 SGK2 SGK3 SGO1 SGPP1 SGPP2 SGSH SH2D1B SH3BP2 SHANK2 SHC1 SHC2 SHC3 SHC4 SHH SHISA5 SIAH1 SIK1 SIK2 SIKE1 SIN3A SIX1 SIX4 SKIL SLC16A10 SLC16A2 SLC16A3 SLC17A5 SLC1A2 SLC1A5 SLC26A6 SLC26A9 SLC35A2 SLC37A4 SLC45A3 SLC52A3 SLC6A1 SLC6A19 SLC6A3 SLC6A4 SLC7A7 SLIT1 SLIT2 SLIT3 SLK SLU7 SMAD1 SMAD4 SMAD6 SMAD7 SMARCAD1 SMC1A SMC2 SMC4 SMG1 SMO SMPD2 SMPD3 SMPD4 SMS SMUG1 SNAP25 SNAP29 SNCA SNCAIP SND1 SNRNP27 SNRNP70 SNRPA SNRPA1 SNRPB2 SNRPC SNX4 SOCS4 SOCS5 SOD1 SOD2 SORT1 SOST SOX17 SOX2 SOX9 SP1 SPART SPCS1 SPG21 SPHK1 SPI1 SPINT1 SPR SPRY2 SQSTM1 SRC SRD5A1 SRD5A2 SRD5A3 SRF SRP14 SRP19 SRP68 SRP72 SRP9 SRPK1 SRPRA SRSF10 SRSF2 SRSF3 SRSF7 SSR1 SSR2 SSR3 SSR4 SST SSTR1 SSTR2 SSTR3 SSTR5 SSU72 ST3GAL1 ST3GAL2 ST3GAL3 ST3GAL4 ST3GAL5 ST8SIA1 ST8SIA5 STAM STAR STAT1 STAT3 STAT4 STAT5B STAT6 STEAP1 STEAP2 STIM1 STIM2 STIP1 STK36 STMN1 STRADB STS STX11 STX16 STX17 STX18 STX1A STX4 STX5 STX6 STX7 STX8 SUFU SULT2B1 SUOX SV2A SVIP SYF2 SYK SYMPK SYT1 TAC1 TACR1 TACR3 TAF1 TAF10 TAF11 TAF12 TAF13 TAF2 TAF3 TAF4 TAF5 TAF6 TAF7 TAF8 TAF9 TAPBP TAS1R1 TAS1R3 TAT TBC1D1 TBK1 TBKBP1 TBX3 TCF7 TCF7L1 TCF7L2 TCN2 TEC TF TFAP4 TFDP1 TFE3 TFG TFPI TG TGFA TGFB1 TGFB2 TGFB3 TGFBR2 TGIF2 TGM2 TGS1 TH THBS1 THOC1 THOC2 THOC3 THOC5 THOC7 THOP1 THPO THTPA TIAM1 TICAM1 TIGAR TIMM23 TIMP1 TIMP3 TIRAP TLR1 TLR2 TLR3 TLR4 TLR5 TLR7 TLR8 TLR9 TMEM86B TMLHE TMPRSS2 TMPRSS4 TMSB4X TNF TNNC1 TNNC2 TNNT2 TOB1 TOLLIP TOMM40 TOP3A TP53I3 TP53INP1 TP63 TP73 TPCN2 TPM1 TPM3 TPM4 TPO TRADD TRAF1 TRAF2 TRAF3 TRAF4 TRAF5 TRAF6 TRAM1 TRH TRHR TRIB3 TRIP12 TRPC1 TRPC6 TRPM2 TRPM4 TRPM5 TRPV1 TRPV4 TRPV6 TRRAP TSC1 TSC2 TSHB TSHR TSPO TTF1 TTF2 TTN TUBB TWIST1 TXNDC12 TYK2 TYR TYRP1 U2AF1 U2AF2 U2SURP UAP1 UBC UBE2F UBE2O UBE2Q1 UBE2Z UBE3B UBE3C UBE4A UCHL1 UFD1 UGCG UMPS URM1 USE1 USP1 UST UTP15 UTP18 UTP6 UTS2R VAMP1 VAMP2 VAMP3 VAMP4 VAMP7 VAMP8 VAPA VASP VAV1 VCAM1 VCL VDAC1 VDAC2 VDAC3 VEGFA VHL VIM VIP VIPR1 VIPR2 VKORC1 VPS26A VPS28 VPS29 VPS35 VPS45 VPS4A VTI1B VTN VWF WAS WASF1 WASF2 WASF3 WASHC1 WASHC3 WBP1 WEE1 WFS1 WIF1 WNT1 WNT11 WNT16 WNT2 WNT3 WNT4 WNT6 WT1 WWC1 XBP1 XCR1 XDH XPA XPC XPNPEP2 XPO5 XPOT XRCC1 XRCC2 XRCC3 XRCC4 XYLT2 YES1 YKT6 YWHAE ZAP70 ZFHX3 ZFYVE27 ZIC2 ZIC3 ZMAT3 ZMPSTE24 ZYX
